Gene lists read by software from the paper's tables and supplementary files (Rummagene). Names were converted to human gene symbols, whatever the organism studied; row order is not kept.

Genes (7): SLC7A11 MAP3K8 CXCL8 CCL7 NR4A2 IL21 ICAM1
Column: biomedicines-10-01190.nxml--Protein
Caption: Valencia, CA, USA. The nucleotide sequence of primers used in RTqPCR was presented in **Table 7**  The sequence of primers used in RTqPCRNR4A2ReverseMAP3K8CXCL8SLC7A11

Paper: PMC9138494
